Paper: PMC12418475 (part 1 of 2)
Gene lists read by software from the paper's tables and supplementary files (Rummagene). Names were converted to human gene symbols, whatever the organism studied; row order is not kept.

Column: mmc3.xlsx-Summary_of_methylome-Gene_names
Genes (1365): ABCA13, ABCB1, ABCB6, ABI1, ABLIM1, ABLIM2, ACACA, ACKR3, ACP1, ACRV1, ACSF3, ACTA1, ACTN3, ACTN4, ADAM18, ADAM23, ADAM8, ADAMTS1, ADAMTS18, ADAMTS7, ADAMTS9, ADAMTSL1, ADCY1, ADGRA3, ADGRB2, ADGRG1, ADGRL1, ADGRL2, ADH6, ADM5, AFDN, AFF1, AFM, AGAP2, AGBL3, AGO3, AHSA1, AKAP11, AKAP12, AKAP9, ALDH3B1, ALG10, ALG12, ALKBH6, ALOX5, ALOXE3, ALPK2, ALS2, ALX1, ALYREF, AMOTL2, ANK2, ANKRD11, ANKRD22, ANKRD26, ANKRD30A, ANKRD34B, ANKRD36B, ANKRD52, ANKRD55, ANKRD66, ANXA2, AP3D1, APBB1IP, APC, APIP, APPL1, AR, ARFGEF1, ARGLU1, ARHGAP12, ARHGAP5, ARHGAP8, ARHGEF18, ARHGEF26, ARHGEF28, ARHGEF4, ARHGEF6, ARID1A, ARID5B, ARMC10, ARNT, ARPC2, ARSI, ARSK, ASB18, ASH1L, ASPSCR1, ASXL3, ATG4C, ATOSA, ATP10D, ATP2A3, ATP2B2, ATP5F1A, ATP8B1, ATP8B2, ATP8B3, ATP8B4, ATR, ATRX, ATXN2, AUTS2, AXDND1, B3GALNT2, BACE1, BBS10, BBS5, BBX, BCAS2, BCL9, BCLAF1, BEND3, BEX1, BICD2, BLTP1, BMP10, BMPR2, BMS1, BNIP2, BOD1L1, BRD1, BRD9, BRWD1, BRWD3, BSN, BTBD7, C10orf105, C18orf54, C18orf63, C1S, C1orf141, C2orf42, C3, C3orf62, C5orf46, C6, C7, CABP1, CACNA1A, CACNA1B, CACNA1E, CACNB2, CALD1, CAMSAP1, CAMSAP2, CAMTA2, CAND2, CANX, CAPRIN1, CAPS, CARS1, CASP1, CASP8, CASP8AP2, CAST, CATSPERT, CBFA2T2, CBFB, CBX6, CBX7, CCDC102B, CCDC124, CCDC172, CCDC177, CCDC185, CCDC191, CCDC62, CCDC7, CCDC73, CCDC81, CCDC86, CCDC88A, CCL21, CCM2L, CCNB3, CCNC, CCNF, CCNL2, CCP110, CCSER2, CCT4, CCT7, CD247, CD300LB, CD300LF, CD55, CD99L2, CDC25B, CDC42EP1, CDH11, CDH2, CDH9, CDHR1, CDKL3, CDR2, CDR2L, CENPC, CENPE, CENPF, CEP112, CEP162, CEP192, CEP295, CEP350, CEP57, CEP85, CEP89, CEP97, CETP, CFAP210, CFAP43, CFAP47, CFAP54, CFAP57, CFAP65, CFAP91, CGN, CGNL1, CHCHD4, CHD4, CHD6, CHD7, CHD9, CHGB, CHRD, CHST12, CHST3, CHST7, CHTF18, CHTF8, CKAP2L, CLCN5, CLDN10, CLDND2, CLEC1A, CLPB, CLTCL1, CLUL1, CLVS1, CMBL, CNBP, CNOT12, CNPY3, CNTRL, COG2, COL4A3, COL4A6, COL5A3, COL6A6, COLEC12, COP1, COPB1, CORIN, CPAP, CPED1, CPSF2, CR2, CRACD, CRAMP1, CRELD1, CRIM1, CRIP1, CRISP3, CRY2, CRYBG3, CSNK1A1, CSPP1, CST1, CTCFL, CTDP1, CTNNB1, CUL4B, CUX1, CWC22, CWF19L2, CYB5R2, CYP2R1, CYP3A5, CYP4V2, DAG1, DAZAP1, DBH, DCAF15, DCAKD, DCBLD1, DCLRE1A, DCP2, DCPH1, DDX3X, DDX46, DDX50, DEFA5, DEFB107A, DEFB115, DEGS1, DENND3, DGKH, DGKK, DHX16, DHX38, DHX8, DHX9, DICER1, DIDO1, DISP3, DLGAP2, DLK2, DLL4, DMBX1, DNAH10, DNAH12, DNAH17, DNAH9, DNAI1, DNAJB7, DNAJC13, DNAJC7, DNMT1, DOCK2, DOK2, DRC4, DRC8, DSCAML1, DSP, DSPP, DST, DTNB, DUOXA1, DYNC1H1, DYNC1I1, DYNC2I1, E2F7, E4F1, EBF2, ECPAS, EDC4, EDIL3, EDN1, EEF1A2, EEF2K, EFCAB8, EFHB, EIF2A, EIF2AK4, EIF2S2, EIF3B, EIF3D, EIF3I, EIF4B, EIF4G1, EIF4H, EIF5, ELMOD1, ELOVL4, ELP3, EMC1, EMCN, EML5, EN2, ENAH, EPCAM, EPGN, EPHA10, EPHA3, EPHA8, EPHB1, EPN1, EPPIN, EPS15L1, EPS8L3, ERBB2, ERCC6L2, ERMN, ERP29, ERRFI1, ESYT1, EWSR1, EXOC6B, FAABTP, FAIM, FAM111B, FAM135B, FAM171B, FAM186A, FAM186B, FAM50B, FAM76A, FAM81A, FANCC, FANCE, FAT3, FAXDC2, FBN1, FBN3, FBRSL1, FBXL13, FBXW10, FBXW7, FER1L5, FGD1, FGF10, FHDC1, FHL5, FHOD3, FIGNL1, FKBP15, FKBP4, FLT4, FNBP4, FNDC4, FOXN1, FOXN3, FOXO3, FRG1, FRMPD3, FSD1L, FUBP1, FUBP3, FUS, FYN, FZD5, FZD8, G3BP1, G3BP2, GABPA, GALNT5, GAR1, GAS1, GATAD2B, GBP4, GCC2, GCFC2, GCM2, GET1, GFER, GFI1, GGA2, GIGYF1, GIGYF2, GIMAP4, GJB5, GLIPR1L2, GLIS2, GLS, GMCL2, GNL1, GOLGA4, GOLGA5, GOLGA6L2, GOLGB1, GOLPH3, GON4L, GPATCH1, GPM6B, GPR158, GPR37L1, GPSM2, GRHL2, GRID2, GRIN2D, GRM5, GRSF1, GSC, GSPT2, GUCA1A, GZF1, H3-3A, H3-7, HAP1, HCCS, HCLS1, HEBP2, HEPHL1, HIRA, HIVEP2, HIVEP3, HJURP, HMGN5, HMMR, HMOX2, HNRNPA0, HNRNPA1, HNRNPA2B1, HNRNPA3, HNRNPAB, HNRNPD, HNRNPDL, HNRNPH3, HNRNPK, HNRNPR, HNRNPU, HNRNPUL1, HNRNPUL2, HOMER2, HOMER3, HOXB8, HPS3, HSPA4, HSPA5, HSPB1, HUWE1, HYCC1, IAPP, ICE1, IDH1, IFI16, IFT172, IGF2R, IGFBP3, IGHMBP2, IL16, IL20, ILF2, ILF3, ILK, IMMT, INA, INAVA, INPP5A, INPP5K, INSR, IQCF1, IQGAP1, IQSEC1, IRAG1, IRS1, ISM1, ITFG2, ITGA8, ITGBL1, ITPR2, IWS1, JADE1, KANK2, KANK3, KAT6A, KAT7, KCNG2, KCNK10, KCNK3, KCNK4, KCP, KDF1, KDM1B, KDM2B, KDM5C, KHDRBS1, KHSRP, KIAA0825, KIAA1328, KIAA2012, KIF1C, KIF20A, KIF20B, KIF21B, KIF26B, KIF4A, KIF5B, KIF6, KIF7, KIF9, KIFC1, KIN, KLC1, KLF13, KLHDC7B, KMT2A, KMT2D, KNDC1, KNG1, KNL1, KPNA2, KRT18, KRTAP13-4, KSR1, L1CAM, L1TD1, LAMA1, LAMA3, LAMA5, LAMB1, LAMB3, LAMC1, LAMC2, LARGE2, LARP1, LARP4B, LAS1L, LASP1, LCN1, LCT, LECT2, LGSN, LHFPL6, LIPG, LMNB2, LMO7, LMX1B, LOXHD1, LOXL3, LPAR3, LRFN2, LRP12, LRP2, LRP6, LRRC4, LRTM3, LSM14A, LTAP1, LTC4S, LUC7L2, LYPD8, MACF1, MAEL, MAML1, MAML2, MAMLD1, MAN1B1, MAP1A, MAP1S, MAP2, MAP3K10, MAP3K4, MAP3K6, MAP3K7CL, MAP7D1, MAP7D3, MARK3, MARVELD3, MAZ, MBLAC1, MCOLN1, MCRS1, MCTP1, MDN1, MECOM, MED12, MED12L, MEIOSIN, MFHAS1, MGA, MGAT4D, MIA3, MIB1, MINAR1, MIPOL1, MITD1, MLEC, MLH3, MMP17, MMP27, MMS22L, MMUT, MNS1, MOK, MON2, MORC3, MOSPD2, MOV10, MPHOSPH10, MPLKIP, MPND, MROH1, MROH2B, MROH7, MRPS14, MRPS23, MRPS5, MSANTD1, MTDH, MTFMT, MTSS1, MTUS2, MUC5B, MYCBP2, MYCT1, MYD88, MYEF2, MYH16, MYH7B, MYH9, MYO15A, MYO18A, MYO19, MYO1G, MYO5C, MYO6, MYO7B, MYOF, MYT1L, MYZAP, MZF1, NAA15, NAB2, NASP, NBAS, NBPF3, NCEH1, NCKAP5L, NCOA2, NCOA5, NDP, NDST1, NEB, NECTIN1, NEDD8, NELL2, NES, NEXMIF, NFKBIL1, NFXL1, NIBAN3, NID2, NKX2-1, NKX6-1, NLGN2, NLRC5, NLRP12, NLRP13, NLRP3, NOBOX, NOC2L, NOL10, NOP16, NOSTRIN, NPEPPS, NPHP3, NPNT, NRAP, NRCAM, NRF1, NRIP3, NRXN1, NSD3, NSRP1, NT5C2, NT5DC2, NTN5, NUCKS1, NUCLEOLIN, NUDT7, NUDT9, NUFIP1, NUFIP2, NUP188, NUP210, NWD1, NWD2, NXPE2, NXPH3, NYAP2, NYNRIN, OBSCN, OCRL, ODAD1, ODF2, ODR4, OGDHL, OLFML2B, OR4F15, OR6A2, OSBPL8, OSCP1, OTUD1, OTUD6A, P4HA3, P4HTM, PABIR2, PABPC1, PABPC3, PABPC4, PABPN1, PACRGL, PAEP, PAIP1, PALM3, PAPPA2, PARD3B, PARP1, PASD1, PATZ1, PCDHGA5, PCDHGB6, PCDHGB7, PCF11, PCNT, PCOLCE2, PDCD11, PDHB, PDZRN3, PEDS1, PER3, PGK1, PGK2, PGM3, PGP, PHACTR1, PHAX, PHF3, PHTF2, PICALM, PIEZO2, PIGT, PIK3CD, PILRA, PLAU, PLB1, PLD1, PLEC, PLEKHA6, PLEKHG5, PLG, PLGLB2, PLS1, PNO1, POC1B, POFUT2, POLK, POLR2B, POLR3D, POTEA, PPFIA1, PPHLN1, PPIG, PPIL4, PPL, PPP1R10, PPP1R12A, PPP1R2, PPP1R26, PPP1R3A, PPP1R9A, PPP2R2A, PPP4R1, PQBP1, PRAMEF1, PRDM1, PRDM10, PRDM15, PRDM16, PRDM2, PRDM5, PRELP, PRICKLE2, PRKAA1, PRKAA2, PRKCD, PRKDC, PRMT2, PRODH, PROZ, PRPF38B, PRPF39, PRR18, PRRC2A, PRRC2B, PRRG1, PRSS27, PSMB1, PSMB2, PSMC1, PSMC3IP, PSPC1, PTOV1, PTPRC, PTPRO, PWWP2B, PXDN, PYGO2, QKI, QRFPR, QSOX2, R3HCC1, RAB11FIP2, RAB1B, RAB3GAP1, RABGEF1, RAD9B, RAI2, RALGAPA1, RANBP2, RAPGEF2, RAPGEF5, RAPH1, RASSF10, RASSF3, RASSF4, RAVER2, RB1CC1, RBM10, RBM11, RBM15, RBM22, RBM26, RBM27, RBM3, RBM33, RBM42, RBM7, RBMX2, RBMXL3, RBMY1F, RBP5, RBPJL, RC3H2, RCOR3, RD3L, REV1, REV3L, REXO1, RFC1, RFPL1, RFX5, RFX8, RHBDF2, RIC1, RIMS2, RLF, RNF111, RNF114, RNF168, RNF169, RNF17, RNF213, RNF216, RNF8, ROBO4, ROCK1, ROCK2, RP1L1, RPAP3, RPGRIP1, RPGRIP1L, RPL3, RPL4, RPN1, RPS12, RPS2, RPS21, RPS26, RPS27A, RPS6KA2, RPTN, RSF1, RSPH4A, RSPRY1, RTL5, RTN3, RUFY4, RUNX1T1, RWDD2A, RYR2, RYR3, SAA4, SACK1A, SACK1F, SACS, SALL1, SAR1B, SCAF1, SCAF11, SCAMP1, SCGB1D1, SCN10A, SCN1A, SCN8A, SCNN1G, SCUBE2, SDC1, SDHA, SELP, SEMA3B, SEMG2, SENP5, SENP6, SERPINA5, SERPINH1, SESTD1, SETD2, SETD4, SFPQ, SFSWAP, SGO2, SGSM2, SH3KBP1, SH3PXD2A, SH3PXD2B, SH3RF1, SHF, SHOC1, SHROOM4, SIM1, SIN3A, SIPA1L2, SIX5, SKIDA1, SKOR1, SLAMF1, SLC17A8, SLC20A1, SLC22A23, SLC23A3, SLC30A2, SLC36A1, SLC39A10, SLC3A2, SLC4A1, SLFN11, SLITRK5, SLTM, SLU7, SMARCB1, SMARCD1, SMARCD2, SMC2, SMC3, SMC4, SMCHD1, SMIM7, SMLR1, SMNDC1, SMOC2, SMTN, SNRNP70, SNRPB, SNUPN, SNX12, SNX32, SON, SOS1, SOX11, SOX5, SOX6, SP110, SP4, SPAG5, SPAG9, SPATA1, SPATA13, SPATA31F1, SPATA31F3, SPATA31G1, SPATA33, SPATA6L, SPDL1, SPDYE5, SPECC1L, SPEN, SPHKAP, SPMIP5, SPP1, SPRED1, SPSB3, SPTAN1, SPTBN4, SRCIN1, SREBF2, SRRM1, SRRM2, SRRM5, SRSF1, SRXN1, SSBP3, SSTR2, ST18, STAG1, STIL, STIM1, STK10, STK33, STK4, STMND1, STOX2, STX12, STX17, STX1B, STXBP3, SUFU, SUPT5H, SUZ12, SVEP1, SYCP2L, SYMPK, SYNCRIP, SYNE1, SYNE2, SYNGAP1, TAB2, TAF1, TAF12, TAF15, TAF3, TAF7L, TAF8, TANC2, TAS2R9, TASOR, TAX1BP1, TBC1D14, TBC1D16, TBX1, TCEAL4, TCHH, TCOF1, TDP1, TDRD15, TDRD3, TECPR1, TENM1, TERT, TEX22, TFG, TFIP11, TGFB1I1, TGOLN2, TGS1, THOC2, THRAP3, TICRR, TIMM10, TJP1, TLE3, TLL2, TMEM114, TMEM132D, TMEM132E, TMEM198, TMEM214, TMEM87A, TMPRSS11E, TMPRSS7, TNFSF10, TNIP2, TNNI1, TNRC6B, TOGARAM1, TOLLIP, TOMM40L, TOMM70, TOPAZ1, TOPBP1, TOPORS, TP73, TRA2B, TRAM2, TRANK1, TREX2, TRIM23, TRIM24, TRIM3, TRIM31, TRIM41, TRIML2, TRIOBP, TRIP10, TRMT112, TRPV1, TSEN54, TSGA10, TSHZ1, TSLIG1, TSLIG3A, TSLIG3B, TSPYL4, TTC21B, TTC3, TTN, TUBB8, TUBGCP3, TULP3, TUSC1, TUT4, TXNRD1, TYRO3, UACA, UBE2G1, UBE3A, UBN1, UBN2, UBQLN3, UHRF1, UNC13C, UNC45A, UNC80, USH1G, USP16, USP24, USP36, USP44, USP45, USP48, USP53, USP7, USP8, USP9X, UST, UTRN, VAPA, VARS2, VCP, VEZF1, VIRMA, VPS13D, VPS35L, VPS37C, VPS54, VSX2, VWA5B1, WAPL, WASF3, WASHC5, WDR33, WDR47, WDR59, WDR87, WDR97, WFS1, WIPF1, WNK3, WT1, XAGE1A, XKR4, XKR8, XPC, XRCC5, XRN1, YES1, YIF1B, YLPM1, YME1L1, YTHDC1, ZBED11, ZBTB12, ZBTB16, ZBTB21, ZBTB22, ZBTB35, ZBTB38, ZBTB48, ZC3H13, ZC3H6, ZC3H8, ZCCHC24, ZCCHC3, ZDBF2, ZDHHC15, ZEB2, ZFHX3, ZFP36L2, ZFP62, ZFP69, ZFP91, ZFR, ZGRF1, ZKSCAN8, ZMYM2, ZNF100, ZNF14, ZNF154, ZNF157, ZNF165, ZNF197, ZNF20, ZNF208, ZNF213, ZNF225, ZNF226, ZNF229, ZNF234, ZNF236, ZNF25, ZNF251, ZNF264, ZNF268, ZNF280D, ZNF284, ZNF311, ZNF316, ZNF320, ZNF326, ZNF343, ZNF347, ZNF358, ZNF404, ZNF407, ZNF41, ZNF425, ZNF430, ZNF433, ZNF439, ZNF440, ZNF460, ZNF469, ZNF48, ZNF480, ZNF483, ZNF490, ZNF491, ZNF496, ZNF501, ZNF502, ZNF510, ZNF511, ZNF517, ZNF549, ZNF555, ZNF563, ZNF565, ZNF568, ZNF57, ZNF570, ZNF577, ZNF578, ZNF586, ZNF592, ZNF599, ZNF606, ZNF608, ZNF611, ZNF614, ZNF624, ZNF629, ZNF630, ZNF646, ZNF669, ZNF674, ZNF678, ZNF681, ZNF683, ZNF695, ZNF696, ZNF697, ZNF699, ZNF711, ZNF717, ZNF721, ZNF729, ZNF738, ZNF761, ZNF763, ZNF764, ZNF766, ZNF775, ZNF787, ZNF79, ZNF8, ZNF81, ZNF835, ZNF837, ZNF84, ZNF844, ZNF850, ZNF93, ZSCAN2, ZSCAN20, ZSCAN21, ZSCAN22, ZSCAN30, ZSCAN31, ZSCAN32, ZSCAN5A, ZSCAN5C, ZSWIM4, ZSWIM9

Column: mmc4.xlsx-FR1-Gene_names
Genes (228): ABCA13, ABLIM1, ACTN4, ADGRB2, ADGRL2, ADH6, AHSA1, AKAP12, AKAP9, ALDH3B1, ALS2, ALYREF, ANKRD52, ANXA2, ARHGEF18, ARHGEF4, ARSK, ATG4C, ATP10D, ATP2B2, ATP8B1, ATXN2, C3orf62, CACNA1E, CALD1, CAND2, CAPS, CASP8, CBX7, CCDC102B, CCT7, CD247, CDC42EP1, CDHR1, CENPE, CEP192, CETP, CFAP65, CHST3, CLEC1A, CLTCL1, COG2, CPSF2, CSNK1A1, CWF19L2, CYB5R2, DAG1, DCAKD, DEGS1, DHX9, DLK2, DLL4, DMBX1, DNAH10, DOCK2, DRC8, DST, DUOXA1, EBF2, ECPAS, EIF3I, EIF4H, EPHA8, EPN1, ERBB2, ERMN, EWSR1, FAM76A, FAM81A, FAT3, FBXW10, FHDC1, FOXN1, FUBP3, FUS, GABPA, GCFC2, GCM2, GIGYF1, GIGYF2, GNL1, GOLGA4, GON4L, GPATCH1, GPR158, GPR37L1, HNRNPA0, HNRNPA2B1, HNRNPDL, HNRNPH3, IDH1, IL16, JADE1, KCNG2, KIF26B, KIF5B, KIF6, KLC1, KLF13, KRTAP13-4, LARP4B, LMNB2, LOXHD1, LRP6, LRRC4, LTAP1, LTC4S, MAEL, MAP2, MAP7D3, MAZ, MCOLN1, MCTP1, MDN1, MECOM, MIPOL1, MLEC, MMP17, MMP27, MRPS23, MYH9, MYO15A, MYO18A, MYOF, NASP, NDP, NKX2-1, NOC2L, NOL10, NPHP3, NRAP, NUFIP1, NWD1, NXPH3, ODF2, ODR4, PAIP1, PARD3B, PCDHGB7, PER3, PLD1, PNO1, PPFIA1, PPP1R2, PPP4R1, PRDM5, PRMT2, PRRC2A, PRSS27, RAVER2, RB1CC1, RBM22, RBP5, RCOR3, RD3L, REV1, RFX8, RIMS2, RNF114, RPGRIP1, RPTN, RSPH4A, RYR2, RYR3, SACK1A, SCN10A, SH3RF1, SLC22A23, SLC3A2, SMLR1, SOX5, SP4, SPAG5, SPATA1, SPATA33, SPEN, SRCIN1, SRRM2, SRXN1, STAG1, STX17, SUFU, SYNCRIP, TAF1, TAF15, TBC1D14, TGS1, THRAP3, TJP1, TMEM132E, TNFSF10, TOPAZ1, TRA2B, TRIM41, TRIOBP, TRMT112, TSLIG3B, TTN, UBE3A, UBN1, UNC80, USP48, VEZF1, VIRMA, VPS35L, WDR47, WDR59, WDR97, YME1L1, ZEB2, ZFR, ZNF100, ZNF226, ZNF433, ZNF460, ZNF469, ZNF483, ZNF490, ZNF517, ZNF570, ZNF599, ZNF711, ZNF729, ZNF763, ZNF775, ZSCAN21, ZSCAN30, ZSCAN5A

Column: mmc4.xlsx-FR2-Gene_names
Genes (296): ACACA, ACKR3, ACTN3, ACTN4, ADAMTS18, ADAMTSL1, AFDN, AFM, AGAP2, AGBL3, AKAP11, ALKBH6, ALOXE3, ANKRD11, ANKRD22, AP3D1, APC, APPL1, ARGLU1, ARHGEF6, ARID1A, ARNT, ASXL3, ATP5F1A, AUTS2, BBX, BCL9, BEND3, BSN, C18orf54, C18orf63, C1S, C2orf42, CACNA1A, CANX, CAPRIN1, CBFA2T2, CCDC124, CCDC191, CCDC81, CCT4, CD300LB, CD300LF, CD55, CEP112, CEP295, CEP350, CEP89, CEP97, CFAP210, CFAP47, CGN, CHD4, CHD7, CLDN10, CLUL1, CNOT12, COL4A6, COL6A6, COPB1, CPAP, CPSF2, CRIM1, CSPP1, CWC22, DDX3X, DDX50, DEFA5, DENND3, DHX8, DIDO1, DNMT1, DSCAML1, DSPP, E2F7, E4F1, EEF2K, EFCAB8, ELOVL4, EML5, EPS15L1, ERCC6L2, EWSR1, EXOC6B, FAABTP, FAM111B, FGF10, FRG1, FUS, FYN, GAS1, GBP4, GLIPR1L2, GLIS2, GOLGA6L2, GRIN2D, HIRA, HMGN5, HNRNPA0, HNRNPA2B1, HNRNPD, HNRNPU, HOMER3, HYCC1, IAPP, ICE1, ILK, INPP5K, INSR, ITPR2, KANK2, KAT6A, KDM1B, KHDRBS1, KIAA1328, KIAA2012, KIF20A, KIF9, KLHDC7B, KMT2A, L1TD1, LAMA1, LAS1L, LGSN, LIPG, LMO7, LRTM3, MACF1, MAMLD1, MAP3K7CL, MAP7D3, MARK3, MARVELD3, MBLAC1, MDN1, MINAR1, MLH3, MOV10, MPND, MTUS2, MYCT1, MYD88, MYEF2, MYH16, NCOA5, NEB, NFXL1, NLRP3, NSD3, NTN5, NUFIP2, NUP210, OBSCN, OSCP1, PALM3, PCDHGA5, PCF11, PDCD11, PEDS1, PHF3, POLR2B, POTEA, PPP1R10, PPP1R26, PRAMEF1, PRDM10, PRDM16, PRDM2, PRKAA1, PRKCD, PRKDC, PRODH, PRPF38B, PRPF39, PRR18, PRRC2B, PSMB2, PSMC3IP, PWWP2B, RABGEF1, RALGAPA1, RAPGEF5, RBM10, RBM11, RBM26, RBM27, REV3L, RNF8, RP1L1, RPL3, RPN1, RPS2, RPS6KA2, RTL5, SCGB1D1, SCN1A, SFPQ, SGSM2, SH3KBP1, SHF, SIPA1L2, SIX5, SKIDA1, SLC17A8, SMARCB1, SMC2, SMC3, SNRNP70, SNX12, SOS1, SPATA13, SPHKAP, SPSB3, SREBF2, SRSF1, SSTR2, STIL, STX1B, STXBP3, SUPT5H, SYNE1, TAF15, TAF8, TANC2, TAX1BP1, TBC1D16, TCEAL4, TDRD3, TERT, TGFB1I1, TGOLN2, THRAP3, TLE3, TMEM114, TNIP2, TOPORS, TP73, TSEN54, TSGA10, TSLIG1, TSPYL4, TTC21B, TTC3, TTN, TUBB8, TUSC1, TUT4, UACA, USP44, USP48, USP7, VCP, VPS13D, VPS37C, WAPL, WASF3, WASHC5, WNK3, WT1, XRN1, YIF1B, YLPM1, YTHDC1, ZBTB22, ZCCHC24, ZDBF2, ZFHX3, ZFP62, ZKSCAN8, ZNF208, ZNF264, ZNF284, ZNF320, ZNF326, ZNF343, ZNF404, ZNF407, ZNF430, ZNF439, ZNF440, ZNF48, ZNF501, ZNF565, ZNF592, ZNF608, ZNF611, ZNF624, ZNF646, ZNF669, ZNF695, ZNF699, ZNF761, ZNF787, ZNF93, ZSCAN32, ZSWIM4

Column: mmc4.xlsx-FR3-Gene_names
Genes (253): ABCB1, ACTA1, ADAMTS7, ADAMTS9, ADCY1, AFF1, AGBL3, ALG10, ALX1, ANK2, ANKRD26, ANKRD30A, AR, ARID5B, ARSI, ATOSA, ATRX, AXDND1, B3GALNT2, BCAS2, BMS1, BRWD1, BRWD3, C3, C6, CAMSAP2, CAPRIN1, CASP8AP2, CAST, CCL21, CCNL2, CDC25B, CENPC, CENPF, CEP162, CEP57, CHD6, CHRD, CHTF8, CLDND2, CNBP, CNTRL, COL4A6, COP1, CPAP, CRIM1, CRY2, CRYBG3, CTCFL, DAZAP1, DGKH, DHX38, DISP3, DNAH12, DNAJB7, DNAJC13, DNAJC7, DOK2, DYNC2I1, EIF2A, EIF3B, EIF4B, EIF4G1, EIF5, EMC1, EPCAM, EPGN, EPHB1, EPPIN, EPS8L3, ESYT1, FAIM, FAXDC2, FBRSL1, FER1L5, FKBP15, FKBP4, FOXN3, G3BP2, GAS1, GET1, GFI1, GJB5, GLS, GMCL2, GPR158, GRHL2, GRSF1, GZF1, HNRNPA1, HNRNPA2B1, HNRNPH3, HNRNPU, HOMER2, HUWE1, IGFBP3, IL20, ILF2, IRS1, ITFG2, IWS1, KCNK10, KCNK4, KCP, KIAA0825, KLC1, KMT2A, KNG1, KNL1, L1CAM, LOXL3, LPAR3, LRTM3, MAP1A, MCRS1, MCTP1, MEIOSIN, MIA3, MIB1, MNS1, MORC3, MPHOSPH10, MTSS1, MYCBP2, MYH7B, MYZAP, NAA15, NASP, NCEH1, NCOA2, NEB, NEXMIF, NLGN2, NOP16, NOSTRIN, NRF1, NSRP1, NUCKS1, NYNRIN, OCRL, OR6A2, PABPN1, PACRGL, PARP1, PER3, PGM3, PHTF2, PIGT, PIK3CD, PLB1, PLEC, POFUT2, PPIG, PPP1R10, PRDM1, PRKAA2, PSMB1, PTOV1, QRFPR, RANBP2, RAPH1, RASSF10, RBMXL3, RBMY1F, RFC1, ROBO4, ROCK2, RPGRIP1L, RUNX1T1, SALL1, SCAF1, SDC1, SDHA, SELP, SEMG2, SENP5, SENP6, SERPINA5, SERPINH1, SETD2, SHROOM4, SLC20A1, SLC23A3, SLC4A1, SMARCD2, SMNDC1, SMOC2, SNUPN, SNX32, SPAG9, SPDL1, SPMIP5, SPP1, SPTBN4, SRRM1, SRSF1, SSBP3, SYMPK, TASOR, TCHH, TDP1, TECPR1, TIMM10, TLL2, TMEM132D, TOPORS, TRIM23, TRIM3, TRIM31, TSHZ1, UACA, UBE2G1, UBQLN3, UNC13C, UNC45A, USP16, USP45, UST, VAPA, VEZF1, XAGE1A, YLPM1, ZBTB16, ZBTB35, ZBTB48, ZC3H6, ZCCHC3, ZFP36L2, ZFP69, ZGRF1, ZNF14, ZNF213, ZNF25, ZNF358, ZNF404, ZNF407, ZNF469, ZNF480, ZNF502, ZNF517, ZNF563, ZNF568, ZNF578, ZNF606, ZNF630, ZNF674, ZNF681, ZNF717, ZSCAN2, ZSCAN22, ZSCAN31, ZSCAN32, ZSWIM9

Column: mmc4.xlsx-FR4-Gene_names
Genes (188): ABCB6, ACP1, ACRV1, ADAM8, AFDN, ALG12, AMOTL2, APIP, ARFGEF1, ARHGEF6, ATP8B3, BBS10, BCLAF1, BEX1, BLTP1, BMP10, BMPR2, CAPRIN1, CBFB, CBX6, CCNF, CDH2, CDH9, CEP85, CFAP54, CFAP91, CHTF8, CLCN5, CMBL, CNBP, CPED1, CR2, CRAMP1, CTDP1, CTNNB1, CUL4B, DCAF15, DCPH1, DDX46, DIDO1, DLGAP2, DNAH17, DSP, DYNC1H1, DYNC1I1, ELP3, EN2, ERRFI1, ESYT1, EWSR1, FAM186A, FAM50B, FLT4, FRMPD3, FUBP1, FZD5, FZD8, GATAD2B, GCC2, GON4L, GPSM2, GRM5, GSPT2, H3-3A, HCCS, HCLS1, HNRNPD, HNRNPK, HNRNPU, HNRNPUL2, HSPB1, IFI16, IQGAP1, IQSEC1, KDM2B, KHSRP, KIF21B, KMT2D, KRT18, LAMA5, LAMB1, LAMB3, LCT, LRP12, LSM14A, MAML1, MAML2, MAP1S, MAP3K4, MAP3K6, MAP7D3, MED12, MGA, MIA3, MON2, MORC3, MOSPD2, MPLKIP, MRPS14, MSANTD1, MYT1L, MZF1, NBAS, NEDD8, NELL2, NIBAN3, NOL10, NPNT, NRCAM, NRXN1, NUDT7, OLFML2B, PABPC1, PABPN1, PAPPA2, PASD1, PEDS1, PGK1, PGP, PHAX, PLAU, PLS1, POLK, PPHLN1, PPIL4, PPL, PRDM10, RAPGEF2, RBM7, RC3H2, RFPL1, RIMS2, RLF, RNF213, RSF1, RWDD2A, SAR1B, SCAF11, SCN8A, SEMA3B, SESTD1, SFPQ, SH3PXD2A, SMARCD1, SNRPB, SOX11, SPATA13, SPDYE5, SPEN, STK33, STX12, TAF12, TANC2, TAS2R9, TDRD3, TNIP2, TNNI1, TRAM2, TREX2, TUBGCP3, TXNRD1, USP53, USP8, VARS2, VPS54, WDR33, XPC, ZBTB38, ZDHHC15, ZFHX3, ZFP62, ZFP69, ZFP91, ZFR, ZNF154, ZNF197, ZNF225, ZNF268, ZNF511, ZNF646, ZNF683, ZNF697, ZNF699, ZNF764, ZNF79, ZNF8, ZNF81, ZNF844

Column: mmc4.xlsx-FR5-Gene_names
Genes (104): ADAM23, ADGRG1, ANKRD34B, ANKRD66, ARHGAP5, ARMC10, ATP8B2, BCLAF1, BICD2, CATSPERT, CCDC73, CCNB3, CD99L2, CHD9, CHTF8, CNPY3, COL4A3, EDN1, EPHA10, EWSR1, FAM171B, FBN1, FBN3, FHOD3, FNDC4, FOXO3, FUS, GBP4, GGA2, GOLGA5, GOLGB1, GSC, H3-3A, HNRNPA2B1, HNRNPAB, HNRNPD, HNRNPU, HNRNPUL1, HOXB8, INPP5A, IWS1, KAT7, KCNK3, KIF20B, LCN1, LMX1B, MGAT4D, MMS22L, MOK, MPLKIP, MROH1, MTDH, MTUS2, MUC5B, NID2, NPEPPS, NPHP3, NT5C2, NUDT9, NYAP2, OGDHL, OTUD6A, PABPC4, PDZRN3, PIEZO2, PILRA, PLEKHG5, PYGO2, QKI, R3HCC1, RNF111, RNF17, ROCK1, RPS26, SETD2, SLAMF1, SLC39A10, SNRPB, SPATA31F3, SPATA6L, SPEN, STK10, SYNE2, TAB2, TFIP11, TMEM214, TMPRSS7, TOMM40L, TOPBP1, TRIML2, TSLIG3A, UHRF1, VSX2, YES1, ZNF234, ZNF280D, ZNF469, ZNF483, ZNF510, ZNF549, ZNF577, ZNF614, ZNF835, ZNF84
